Source: Rummagene, which extracts columns of genes from supplementary tables. Genes are given as human symbols even where the study used another organism, and not in the table's order.

Genes (8): SPTB, EPB41, IL2, IL4, TPM3, SPTA1, IL1A, IL3
Column: 41598_2019_Article_52478.nxml--Domain
Caption: Molecular dynamics simulations of protein-ligand complexes were done in NAMD **2**  Average RMSD (Å) per domain of SoTyrR-ligand complexesEL1EL2EL3EL4IL1IL2IL3IL4TM1TM2TM3TM4TM5TM6TM7

Paper: PMC6838067
